Paper: PMC8789288
Source: Rummagene, which extracts columns of genes from supplementary tables. Genes are given as human symbols even where the study used another organism, and not in the table's order.

Column: elife-73137-supp3.xlsx-Gene_List_Comparisons-Supplementary_file_3_Comparison_of_genes_induced_by_IRF1_or_IFNg_with_genes_in_the_type_II_ISG_screen_library
Caption: induced genes and 53.8% (156/380) of IRF1 induced genes were represented by the library (**Supplementary file 3**)  Comparison of genes induced by IRF1 or IFNγ with genes in the type II ISG screen library
Genes (136): ABHD16A, ACTL8, ADAMTSL4, ADGRE1, ADGRF4, AGT, ALPK1, ANK2, ANXA2R, ARID5B, ATP10D, B4GALNT3, C3, C4A, C4B, CA13, CACNG6, CAND2, CASP8, CCDC68, CD14, CDK18, CEP162, CHRM3, CISH, CLDN23, CLSTN3, COL27A1, CPM, CREG1, CRISPLD1, CRYZL2P-SEC16B, CSF1, CTRL, CXCL2, CXCL5, CYLD, DCHS1, DENND5A, DIO2, DNPEP, DOCK4, DPYD, DYSF, EFCAB12, EIF2AK2, ENOX1, ETV6, EVA1C, FAM117B, FBLN5, FOXP1, FRMD4B, GABARAPL1, GPR37, GSDMD, GSTK1, GTPBP1, HDX, HEG1, HELB, HK1, HNF4G, HSBP1L1, IGFLR1, IKZF2, IL18R1, IL22RA1, ITPKC, KCNJ2, KIAA1614, LHX9, LIPH, LIPT1, LMO7, LY6G5B, LYPD1, MAFF, MAP2, MAP3K8, MAPK8IP2, MDGA1, MICU3, MITD1, MLKL, MMP25, MOB3C, MOV10, MSRB1, NCKAP5, NFE2L3, NNMT, NREP, NT5C3A, NUB1, NUCB1, NUDCD1, PDGFRL, PLD5, PLPP3, PLSCR4, PRDM1, PRKCG, PRRT2, PUS3, RAB20, RAB27A, RAB43, RARRES1, RASGRP3, RHBDL3, RPS6KA5, SEC16B, SEMA3E, SEMA3F, SFMBT2, SGPP2, SH3BP2, SHISAL1, SIX1, SLC12A7, SLC2A12, SLC7A2, SLFN11, ST8SIA4, SYNE2, TBX3, TCAF2, TMCC3, TRIM25, TRIM69, TTLL6, UNC13A, UNC5A, XRN1, ZMYND15

Column: elife-73137-supp3.xlsx-Gene_List_Comparisons-Unnamed_1
Genes (11): ACBD7, ASB4, H2AC18, HERC5, MDK, MMP14, NR4A1, NR4A3, TF, TFF1, TM4SF5

Column: elife-73137-supp3.xlsx-Gene_List_Comparisons-Unnamed_2
Genes (257): ADGRE5, AIM2, AKAP7, ALAS1, ANKRD22, ANXA3, APOBEC3A, APOBEC3G, APOL4, ASCC3, ASCL2, ASS1, ATF5, B4GALT5, BAK1, BCL2A1, BCL6, BIRC3, BMAL1, BTN2A2, C1QA, C1QB, C2, C5orf15, CASP1, CASP10, CASP5, CCL22, CCL5, CCL7, CCL8, CCND1, CCND2, CD69, CD7, CD80, CDKN1A, CERS6, CH25H, CLEC10A, CLIC2, CLIC4, CNDP2, CPLANE2, CSF2RB, CTSC, CTSZ, CUL1, CX3CL1, CXCL10, CXCL11, CXCL9, DAPP1, DECR1, DENND1A, DENND1B, DESI1, DHX58, DLAT, DNASE1L3, DUSP3, DUSP5, DYNLT1, EDEM1, EDN1, EDNRA, ENPP2, EPB41L4A, EPSTI1, ETV7, FAM107A, FBP1, FCGR1A, FEM1C, FFAR2, FGL2, FPR1, FPR2, FST, FZD5, G3BP2, GABBR1, GADD45B, GALNT6, GBP5, GCH1, GCNT1, GIMAP4, GIMAP5, GIMAP6, GK, GLRX, GLS, GLUL, GM2A, GOLM1, GUCY1A1, HCAR2, HCAR3, HLA-DMA, HLA-DMB, HLA-DOA, HLA-DOB, HLA-DPA1, HLA-DPB1, HLA-DQA1, HLA-DQB1, HLA-DRA, HLA-DRB1, HLA-DRB3, HLA-G, HSD11B1, ID4, IFI44L, IFITM1, IKBKE, IL10RA, IL12RB1, IL1B, IL1RN, IL6, IL7R, INPP1, ITGAL, ITGB7, ITK, KARS1, KCTD14, KIAA0040, KLF4, KYNU, LCP2, LGMN, LIMK2, LMNB1, LY6E, MAP3K7CL, MARCKSL1, MCL1, MICB, MR1, MT1F, MT1G, MT1H, MT1X, MTHFD2, MTTP, MVP, MX2, MYD88, MYOF, N4BP2L1, NADK, NBN, NEMP1, NOD2, NT5E, OAZ3, P2RX7, P2RY13, P2RY14, PAK1, PANX1, PARP11, PARP8, PCLO, PCYT1A, PDCD1LG2, PDGFA, PFKP, PHLDA2, PIM1, PLA2G4C, PLAUR, PLEK, PLEK2, PLEKHO1, POLR3D, PRKAR2B, PROCR, PRPS2, PSAT1, PSMA2, PSTPIP2, PTGS2, PTPN1, PTPN2, RAB5IF, RALA, RALB, RCN1, RERE, RFX5, RGCC, RGS1, RGS3, RHBDF2, RHOBTB3, RIPK2, RMC1, RSAD2, RTP4, SAMD4A, SCO2, SCPEP1, SCYL3, SECTM1, SELL, SERPINB9, SERPING1, SFT2D2, SIK1, SLAMF1, SLAMF7, SLAMF8, SLC15A3, SLC1A5, SLC2A3, SLC2A6, SLC31A2, SLC37A1, SLC6A12, SLC7A5, SMCO4, SNX10, SP140, SPTLC2, ST3GAL5, STEAP4, STOM, STX11, TBX21, TEAD4, TENT5A, TJP2, TLR2, TLR7, TLR8, TMEM109, TMEM140, TNF, TNFAIP2, TNFAIP3, TNFAIP6, TNFSF13B, TREX1, TRIB1, TRIM5, UBE2Z, USP15, USP6NL, VAMP5, VCAM1, VRK2, XAF1, XPNPEP1, ZFP36

Column: elife-73137-supp3.xlsx-Gene_List_Comparisons-Unnamed_3
Genes (45): ACY3, ADAP1, APOBEC3F, BCO1, CADPS2, CFI, CIITA, CIMAP1B, CLEC2B, CMPK2, CRYBG1, CXCL12, DDX60L, DTX3L, ERAP1, EXOC3L1, GJD3, GLI3, GSDMB, HELZ2, HFE, HK2, HLA-A, HLA-B, NFIX, NLRC5, OASL, PARP10, PARP14, PHACTR1, PIK3AP1, PLEKHA4, PLXNC1, PRRG4, REC8, SAMD9, SAMD9L, SOX7, TLR3, TMEM229B, TNFRSF14, TRANK1, TRIM34, UBD, VASH2

Column: elife-73137-supp3.xlsx-Gene_List_Comparisons-Unnamed_4
Genes (70): ADAR, ATF3, BACH1, BATF3, BMAL2, BTN3A2, C1R, C1S, CA11, CALCOCO2, CASP4, CASP7, CBR3, CCL2, CD274, CD47, CFH, CTSL, CTSO, DRAM1, FAS, FBXO6, GBP2, HAPLN3, HLA-E, ICAM1, IFITM2, IL15, IL18BP, IL32, IRF2, IRF8, JAK2, LXN, MCUB, MT2A, MUC1, NAMPT, OGFR, OPTN, PARP3, PHF11, PMAIP1, PPA1, PSMA4, RBCK1, RNF114, RNF19B, RNF213, RNF24, SCML1, SEPTIN4, SLC25A22, SLC25A28, SNTB2, SOCS3, SOD2, SQOR, STAT1, STAT2, STAT3, TAPBP, TDRD7, TGM2, TRAFD1, TYMP, VPS9D1, WARS1, WDR25, ZNFX1

Column: elife-73137-supp3.xlsx-Gene_List_Comparisons-Unnamed_6
Genes (85): ACSL5, APOL1, APOL2, APOL3, APOL6, ASPHD2, B2M, BATF2, BST2, BTN3A1, BTN3A3, CD38, CD40, CD74, CEACAM1, CFB, CTSS, DDX60, ERAP2, FLT3LG, GBP1, GBP3, GBP4, HERC6, HLA-C, HLA-F, IDO1, IFI16, IFI27, IFI30, IFI35, IFI44, IFI6, IFIH1, IFIT1, IFIT2, IFIT3, IFIT5, IFITM3, IL15RA, IRF1, IRF7, IRF9, ISG15, ISG20, LAMP3, LAP3, LGALS3BP, LGALS9, MX1, NMI, OAS1, OAS2, OAS3, PARP12, PARP9, PLA1A, PLAAT4, PLSCR1, PML, PSMB10, PSMB8, PSMB9, PSME1, PSME2, RIGI, SAMHD1, SHFL, SOCS1, SP100, SP110, SP140L, TAP1, TAP2, TAPBPL, TNFRSF1B, TNFSF10, TRIM14, TRIM21, TRIM22, TRIM31, TRIM38, UBA7, UBE2L6, USP18

Column: elife-73137-supp3.xlsx-Gene_List_Comparisons_Top_100-IFNg_Unique
Genes (11): C3, C4A, C4B, CAND2, CIITA, IGFLR1, NNMT, PRRT2, RASGRP3, SEMA3F, TCAF2

Column: elife-73137-supp3.xlsx-Gene_List_Comparisons_Top_100-IRF1_Unique
Genes (9): ACY3, CRYBG1, DDX60L, HERC5, HLA-A, MDK, PHACTR1, REC8, SAMD9

Column: elife-73137-supp3.xlsx-Gene_List_Comparisons_Top_100-ISG_Screen_Unique
Genes (328): ADAR, ADGRE5, AIM2, AKAP7, ALAS1, ANKRD22, ANXA3, APOBEC3A, APOBEC3G, APOL4, ASCC3, ASCL2, ASPHD2, ASS1, ATF3, ATF5, B2M, B4GALT5, BACH1, BAK1, BATF3, BCL2A1, BCL6, BIRC3, BMAL1, BMAL2, BTN2A2, BTN3A1, BTN3A2, C1QA, C1QB, C1S, C2, C5orf15, CA11, CALCOCO2, CASP1, CASP10, CASP4, CASP5, CASP7, CBR3, CCL2, CCL22, CCL5, CCL7, CCL8, CCND1, CCND2, CD47, CD69, CD7, CD80, CDKN1A, CERS6, CFH, CH25H, CLEC10A, CLIC2, CLIC4, CNDP2, CPLANE2, CSF2RB, CTSC, CTSL, CTSO, CTSZ, CUL1, CX3CL1, CXCL10, CXCL11, CXCL9, DAPP1, DECR1, DENND1A, DENND1B, DESI1, DHX58, DLAT, DNASE1L3, DRAM1, DUSP3, DUSP5, DYNLT1, EDEM1, EDN1, EDNRA, ENPP2, EPB41L4A, EPSTI1, ETV7, FAM107A, FAS, FBP1, FBXO6, FCGR1A, FEM1C, FFAR2, FGL2, FPR1, FPR2, FST, FZD5, G3BP2, GABBR1, GADD45B, GALNT6, GBP5, GCH1, GCNT1, GIMAP4, GIMAP5, GIMAP6, GK, GLRX, GLS, GLUL, GM2A, GOLM1, GUCY1A1, HCAR2, HCAR3, HLA-DMA, HLA-DMB, HLA-DOA, HLA-DOB, HLA-DPA1, HLA-DPB1, HLA-DQA1, HLA-DQB1, HLA-DRA, HLA-DRB1, HLA-DRB3, HLA-G, HSD11B1, ID4, IFI44L, IFITM1, IFITM2, IKBKE, IL10RA, IL12RB1, IL15, IL1B, IL1RN, IL32, IL6, IL7R, INPP1, IRF2, ITGAL, ITGB7, ITK, JAK2, KARS1, KCTD14, KIAA0040, KLF4, KYNU, LCP2, LGMN, LIMK2, LMNB1, LXN, LY6E, MAP3K7CL, MARCKSL1, MCL1, MCUB, MICB, MR1, MT1F, MT1G, MT1H, MT1X, MT2A, MTHFD2, MTTP, MUC1, MVP, MX2, MYD88, MYOF, N4BP2L1, NADK, NAMPT, NBN, NEMP1, NOD2, NT5E, OAZ3, OGFR, OPTN, P2RX7, P2RY13, P2RY14, PAK1, PANX1, PARP11, PARP3, PARP8, PCLO, PCYT1A, PDCD1LG2, PDGFA, PFKP, PHF11, PHLDA2, PIM1, PLA2G4C, PLAUR, PLEK, PLEK2, PLEKHO1, PMAIP1, PML, POLR3D, PPA1, PRKAR2B, PROCR, PRPS2, PSAT1, PSMA2, PSMA4, PSME1, PSME2, PSTPIP2, PTGS2, PTPN1, PTPN2, RAB5IF, RALA, RALB, RBCK1, RCN1, RERE, RFX5, RGCC, RGS1, RGS3, RHBDF2, RHOBTB3, RIPK2, RMC1, RNF114, RNF19B, RNF24, RSAD2, RTP4, SAMD4A, SCML1, SCO2, SCPEP1, SCYL3, SECTM1, SELL, SEPTIN4, SERPINB9, SERPING1, SFT2D2, SIK1, SLAMF1, SLAMF7, SLAMF8, SLC15A3, SLC1A5, SLC25A22, SLC25A28, SLC2A3, SLC2A6, SLC31A2, SLC37A1, SLC6A12, SLC7A5, SMCO4, SNTB2, SNX10, SOCS3, SOD2, SP100, SP140, SP140L, SPTLC2, SQOR, ST3GAL5, STAT1, STAT3, STEAP4, STOM, STX11, TAPBP, TBX21, TDRD7, TEAD4, TENT5A, TGM2, TJP2, TLR2, TLR7, TLR8, TMEM109, TMEM140, TNF, TNFAIP2, TNFAIP3, TNFAIP6, TNFSF13B, TRAFD1, TREX1, TRIB1, TRIM14, TRIM21, TRIM38, TRIM5, TYMP, UBE2Z, USP15, USP18, USP6NL, VAMP5, VCAM1, VPS9D1, VRK2, WDR25, XAF1, XPNPEP1, ZFP36, ZNFX1

Column: elife-73137-supp3.xlsx-Gene_List_Comparisons_Top_100-IRF1_-_IFNg_Shared_Unique_from_ISG_Screen
Genes (16): CMPK2, DTX3L, EXOC3L1, HELZ2, HLA-B, NLRC5, OASL, PARP10, PARP14, PIK3AP1, PLEKHA4, PRRG4, SAMD9L, TLR3, TNFRSF14, UBD

Column: elife-73137-supp3.xlsx-Gene_List_Comparisons_Top_100-IFNg_-_ISG_Screen_Shared_Unique_from_IRF1
Genes (18): APOL2, C1R, CD274, CTSS, GBP2, HAPLN3, HLA-E, ICAM1, IFI30, IL18BP, IRF8, LAP3, NMI, RNF213, SP110, STAT2, TAP1, WARS1

Column: elife-73137-supp3.xlsx-Gene_List_Comparisons_Top_100-IRF1_-_ISG_Screen_Shared_Unique_from_IFNg
Genes (16): CD40, CFB, ERAP2, HERC6, HLA-C, IFIT5, IRF7, LGALS3BP, LGALS9, OAS1, OAS3, PARP12, PLSCR1, RIGI, SHFL, TAPBPL

Column: elife-73137-supp3.xlsx-Gene_List_Comparisons_Top_100-IFNg_-_IRF1_-_ISG_Screen_Shared
Genes (50): ACSL5, APOL1, APOL3, APOL6, BATF2, BST2, BTN3A3, CD38, CD74, CEACAM1, DDX60, FLT3LG, GBP1, GBP3, GBP4, HLA-F, IDO1, IFI16, IFI27, IFI35, IFI44, IFI6, IFIH1, IFIT1, IFIT2, IFIT3, IFITM3, IL15RA, IRF1, IRF9, ISG15, ISG20, LAMP3, MX1, OAS2, PARP9, PLA1A, PLAAT4, PSMB10, PSMB8, PSMB9, SAMHD1, SOCS1, TAP2, TNFRSF1B, TNFSF10, TRIM22, TRIM31, UBA7, UBE2L6

Column: elife-73137-supp2.xlsx-IRF1_vs_Control-Supplementary_file_2_List_of_genes_induced_by_IRF1_ectopic_expression_or_IFNg_treatment_in_A549_cells
Caption: upregulated by IRF1 and 380 genes upregulated by IFNγ in A549 cells (FDR≤0.05, twofold) (**Supplementary file 2**)  List of genes induced by IRF1 ectopic expression or IFNγ treatment in A549 cells
Genes (141): ACBD7, ACSL5, ACY3, ADAP1, APOBEC3F, APOL1, APOL2, APOL3, APOL6, ASB4, ASPHD2, B2M, BATF2, BCO1, BST2, BTN3A1, BTN3A3, CADPS2, CD38, CD40, CD74, CEACAM1, CFB, CFI, CIITA, CIMAP1B, CLEC2B, CMPK2, CRYBG1, CTSS, CXCL12, DDX60, DDX60L, DTX3L, ERAP1, ERAP2, EXOC3L1, FLT3LG, GBP1, GBP3, GBP4, GJD3, GLI3, GSDMB, H2AC18, HELZ2, HERC5, HERC6, HFE, HK2, HLA-A, HLA-B, HLA-C, HLA-F, IDO1, IFI16, IFI27, IFI30, IFI35, IFI44, IFI6, IFIH1, IFIT1, IFIT2, IFIT3, IFIT5, IFITM3, IL15RA, IRF1, IRF7, IRF9, ISG15, ISG20, LAMP3, LAP3, LGALS3BP, LGALS9, MDK, MMP14, MX1, NFIX, NLRC5, NMI, NR4A1, NR4A3, OAS1, OAS2, OAS3, OASL, PARP10, PARP12, PARP14, PARP9, PHACTR1, PIK3AP1, PLA1A, PLAAT4, PLEKHA4, PLSCR1, PLXNC1, PML, PRRG4, PSMB10, PSMB8, PSMB9, PSME1, PSME2, REC8, RIGI, SAMD9, SAMD9L, SAMHD1, SHFL, SOCS1, SOX7, SP100, SP110, SP140L, TAP1, TAP2, TAPBPL, TF, TFF1, TLR3, TM4SF5, TMEM229B, TNFRSF14, TNFRSF1B, TNFSF10, TRANK1, TRIM14, TRIM21, TRIM22, TRIM31, TRIM34, TRIM38, UBA7, UBD, UBE2L6, USP18, VASH2

Column: elife-73137-supp2.xlsx-IFNg_vs_Control-Gene_symbol
Caption: upregulated by IRF1 and 380 genes upregulated by IFNγ in A549 cells (FDR≤0.05, twofold) (**Supplementary file 2**)  List of genes induced by IRF1 ectopic expression or IFNγ treatment in A549 cells
Genes (336): ABHD16A, ACSL5, ACTL8, ACY3, ADAMTSL4, ADAP1, ADAR, ADGRE1, ADGRF4, AGT, ALPK1, ANK2, ANXA2R, APOBEC3F, APOL1, APOL2, APOL3, APOL6, ARID5B, ASPHD2, ATF3, ATP10D, B2M, B4GALNT3, BACH1, BATF2, BATF3, BCO1, BMAL2, BST2, BTN3A1, BTN3A2, BTN3A3, C1R, C1S, C3, C4A, C4B, CA11, CA13, CACNG6, CADPS2, CALCOCO2, CAND2, CASP4, CASP7, CASP8, CBR3, CCDC68, CCL2, CD14, CD274, CD38, CD40, CD47, CD74, CDK18, CEACAM1, CEP162, CFB, CFH, CFI, CHRM3, CIITA, CIMAP1B, CISH, CLDN23, CLEC2B, CLSTN3, CMPK2, COL27A1, CPM, CREG1, CRISPLD1, CRYBG1, CRYZL2P-SEC16B, CSF1, CTRL, CTSL, CTSO, CTSS, CXCL12, CXCL2, CXCL5, CYLD, DCHS1, DDX60, DDX60L, DENND5A, DIO2, DNPEP, DOCK4, DPYD, DRAM1, DTX3L, DYSF, EFCAB12, EIF2AK2, ENOX1, ERAP1, ERAP2, ETV6, EVA1C, EXOC3L1, FAM117B, FAS, FBLN5, FBXO6, FLT3LG, FOXP1, FRMD4B, GABARAPL1, GBP1, GBP2, GBP3, GBP4, GJD3, GLI3, GPR37, GSDMB, GSDMD, GSTK1, GTPBP1, HAPLN3, HDX, HEG1, HELB, HELZ2, HERC6, HFE, HK1, HK2, HLA-A, HLA-B, HLA-C, HLA-E, HLA-F, HNF4G, HSBP1L1, ICAM1, IDO1, IFI16, IFI27, IFI30, IFI35, IFI44, IFI6, IFIH1, IFIT1, IFIT2, IFIT3, IFIT5, IFITM2, IFITM3, IGFLR1, IKZF2, IL15, IL15RA, IL18BP, IL18R1, IL22RA1, IL32, IRF1, IRF2, IRF7, IRF8, IRF9, ISG15, ISG20, ITPKC, JAK2, KCNJ2, KIAA1614, LAMP3, LAP3, LGALS3BP, LGALS9, LHX9, LIPH, LIPT1, LMO7, LXN, LY6G5B, LYPD1, MAFF, MAP2, MAP3K8, MAPK8IP2, MCUB, MDGA1, MICU3, MITD1, MLKL, MMP25, MOB3C, MOV10, MSRB1, MT2A, MUC1, MX1, NAMPT, NCKAP5, NFE2L3, NFIX, NLRC5, NMI, NNMT, NREP, NT5C3A, NUB1, NUCB1, NUDCD1, OAS1, OAS2, OAS3, OASL, OGFR, OPTN, PARP10, PARP12, PARP14, PARP3, PARP9, PDGFRL, PHACTR1, PHF11, PIK3AP1, PLA1A, PLAAT4, PLD5, PLEKHA4, PLPP3, PLSCR1, PLSCR4, PLXNC1, PMAIP1, PML, PPA1, PRDM1, PRKCG, PRRG4, PRRT2, PSMA4, PSMB10, PSMB8, PSMB9, PSME1, PSME2, PUS3, RAB20, RAB27A, RAB43, RARRES1, RASGRP3, RBCK1, REC8, RHBDL3, RIGI, RNF114, RNF19B, RNF213, RNF24, RPS6KA5, SAMD9, SAMD9L, SAMHD1, SCML1, SEC16B, SEMA3E, SEMA3F, SEPTIN4, SFMBT2, SGPP2, SH3BP2, SHFL, SHISAL1, SIX1, SLC12A7, SLC25A22, SLC25A28, SLC2A12, SLC7A2, SLFN11, SNTB2, SOCS1, SOCS3, SOD2, SOX7, SP100, SP110, SP140L, SQOR, ST8SIA4, STAT1, STAT2, STAT3, SYNE2, TAP1, TAP2, TAPBP, TAPBPL, TBX3, TCAF2, TDRD7, TGM2, TLR3, TMCC3, TMEM229B, TNFRSF14, TNFRSF1B, TNFSF10, TRAFD1, TRANK1, TRIM14, TRIM21, TRIM22, TRIM25, TRIM31, TRIM34, TRIM38, TRIM69, TTLL6, TYMP, UBA7, UBD, UBE2L6, UNC13A, UNC5A, USP18, VASH2, VPS9D1, WARS1, WDR25, XRN1, ZMYND15, ZNFX1

Column: elife-73137-supp1.xlsx-A549_Cell_Count-ISG; elife-73137-supp1.xlsx-Transduction_Efficiency-ISG; elife-73137-supp1.xlsx-Transduction_Efficiency-ISG_1; elife-73137-supp1.xlsx-Transduction_Efficiency-ISG_2
Caption: cell population and 50% of ISGs (205/414) expressed in 90% of the cell population (**Supplementary file 1**)  Summary of overexpression screen in A549 cells
Genes (406): ACSL5, ADAR, AIM2, AKAP7, ALAS1, ANKRD22, ANXA3, APOBEC3A, APOBEC3G, APOL1, APOL2, APOL3, APOL4, APOL6, ASCC3, ASCL2, ASPHD2, ASS1, ATF3, ATF5, B2M, B4GALT5, BACH1, BAK1, BATF2, BATF3, BCL2A1, BCL6, BIRC3, BMAL1, BMAL2, BST2, BTN2A2, BTN3A1, BTN3A2, BTN3A3, C1QA, C1QB, C1R, C1S, C2, C5orf15, CA11, CALCOCO2, CASP1, CASP10, CASP4, CASP5, CASP7, CBR3, CCL2, CCL22, CCL5, CCL7, CCL8, CCND1, CCND2, CD274, CD38, CD40, CD47, CD69, CD7, CD74, CD80, CDKN1A, CEACAM1, CERS6, CFB, CFH, CH25H, CLEC10A, CLIC2, CLIC4, CNDP2, CPLANE2, CSF2RB, CTSC, CTSL, CTSO, CTSS, CTSZ, CUL1, CX3CL1, CXCL10, CXCL11, CXCL9, DAPP1, DDX60, DECR1, DENND1A, DENND1B, DESI1, DHX58, DLAT, DNASE1L3, DRAM1, DUSP3, DUSP5, DYNLT1, EDEM1, EDN1, EDNRA, ENPP2, EPB41L4A, EPSTI1, ERAP2, ETV7, FAM107A, FAS, FBP1, FBXO6, FCGR1A, FEM1C, FFAR2, FGL2, FLT3LG, FPR1, FPR2, FST, FZD5, G3BP2, GABBR1, GADD45B, GALNT6, GBP1, GBP2, GBP3, GBP4, GBP5, GCH1, GCNT1, GIMAP4, GIMAP5, GIMAP6, GK, GLRX, GLS, GLUL, GM2A, GOLM1, GUCY1A1, HAPLN3, HCAR2, HCAR3, HERC6, HLA-C, HLA-DMA, HLA-DMB, HLA-DOA, HLA-DOB, HLA-DPA1, HLA-DPB1, HLA-DQA1, HLA-DQB1, HLA-DRA, HLA-DRB1, HLA-DRB3, HLA-E, HLA-F, HLA-G, HSD11B1, ICAM1, ID4, IDO1, IFI16, IFI27, IFI30, IFI35, IFI44, IFI44L, IFI6, IFIH1, IFIT1, IFIT2, IFIT3, IFIT5, IFITM1, IFITM2, IFITM3, IKBKE, IL10RA, IL12RB1, IL15, IL15RA, IL18BP, IL1B, IL1RN, IL32, IL6, IL7R, INPP1, IRF1, IRF2, IRF7, IRF8, IRF9, ISG15, ISG20, ITGAL, ITGB7, ITK, JAK2, KARS1, KCTD14, KIAA0040, KLF4, KYNU, LAMP3, LAP3, LCP2, LGALS3BP, LGALS9, LGMN, LIMK2, LMNB1, LXN, LY6E, MAP3K7CL, MARCKSL1, MCL1, MCUB, MICB, MR1, MT1F, MT1G, MT1H, MT1X, MT2A, MTHFD2, MTTP, MUC1, MVP, MX1, MX2, MYD88, MYOF, N4BP2L1, NADK, NAMPT, NBN, NEMP1, NMI, NOD2, NT5E, OAS1, OAS2, OAS3, OAZ3, OGFR, OPTN, P2RX7, P2RY13, P2RY14, PAK1, PANX1, PARP11, PARP12, PARP3, PARP8, PARP9, PCLO, PCYT1A, PDCD1LG2, PDGFA, PFKP, PHF11, PHLDA2, PIM1, PLA1A, PLA2G4C, PLAAT4, PLAUR, PLEK, PLEK2, PLEKHO1, PLSCR1, PMAIP1, PML, POLR3D, PPA1, PRKAR2B, PROCR, PRPS2, PSAT1, PSMA2, PSMA4, PSMB10, PSMB8, PSMB9, PSME1, PSME2, PSTPIP2, PTGS2, PTPN1, PTPN2, RALA, RALB, RBCK1, RCN1, RERE, RFX5, RGCC, RGS1, RGS3, RHBDF2, RHOBTB3, RIGI, RIPK2, RNF114, RNF19B, RNF213, RNF24, RSAD2, RTP4, SAMD4A, SAMHD1, SCML1, SCO2, SCPEP1, SCYL3, SECTM1, SELL, SEPTIN4, SERPINB9, SERPING1, SFT2D2, SIK1, SLAMF1, SLAMF7, SLAMF8, SLC15A3, SLC1A5, SLC25A22, SLC25A28, SLC2A3, SLC2A6, SLC31A2, SLC37A1, SLC6A12, SLC7A5, SMCO4, SNTB2, SNX10, SOCS1, SOCS3, SOD2, SP100, SP110, SP140, SP140L, SPTLC2, SQOR, ST3GAL5, STAT1, STAT2, STAT3, STEAP4, STOM, STX11, TAP1, TAP2, TAPBP, TAPBPL, TBX21, TDRD7, TEAD4, TENT5A, TGM2, TJP2, TLR2, TLR7, TLR8, TMEM109, TMEM140, TNF, TNFAIP2, TNFAIP3, TNFAIP6, TNFRSF1B, TNFSF10, TNFSF13B, TRAFD1, TREX1, TRIB1, TRIM14, TRIM21, TRIM22, TRIM31, TRIM38, TRIM5, UBA7, UBE2L6, UBE2Z, USP15, USP18, USP6NL, VAMP5, VCAM1, VRK2, WARS1, WDR25, XAF1, XPNPEP1, ZFP36, ZNFX1

Column: elife-73137-supp1.xlsx-PV_Area_and_Count-ISG; elife-73137-supp1.xlsx-PV_Area_and_Count-ISG_1; elife-73137-supp1.xlsx-PV_Area_and_Count-ISG_2
Caption: cell population and 50% of ISGs (205/414) expressed in 90% of the cell population (**Supplementary file 1**)  Summary of overexpression screen in A549 cells
Genes (461): AARS1, ACSL5, ACVR1B, ADAR, AIM2, AKAP7, ALAS1, ALPK1, ANKRD22, ANXA3, APOBEC3A, APOBEC3G, APOL1, APOL2, APOL3, APOL4, APOL6, ASCC3, ASCL2, ASPHD2, ASS1, ATF3, ATF5, ATOX1, B2M, B4GALT5, BACH1, BAK1, BATF2, BATF3, BCL2A1, BCL6, BIRC3, BMAL1, BMAL2, BST2, BTN2A2, BTN3A1, BTN3A2, BTN3A3, C1QA, C1QB, C1R, C1S, C2, C5orf15, CA11, CALCOCO2, CALD1, CASP1, CASP10, CASP4, CASP5, CASP7, CBR3, CCL2, CCL20, CCL22, CCL5, CCL7, CCL8, CCND1, CCND2, CD226, CD274, CD38, CD40, CD47, CD69, CD7, CD74, CD80, CDC25B, CDKN1A, CEACAM1, CERS6, CFB, CFH, CH25H, CISH, CLEC10A, CLIC2, CLIC4, CNDP2, CPLANE2, CSF2RB, CTSC, CTSL, CTSO, CTSS, CTSZ, CUL1, CX3CL1, CXCL10, CXCL11, CXCL9, DAPP1, DDX60, DECR1, DENND1A, DENND1B, DESI1, DHX58, DLAT, DNASE1L3, DOCK1, DRAM1, DUSP3, DUSP5, DUSP6, DYNLT1, EDEM1, EDN1, EDNRA, EHD1, ELK4, ENO2, ENPP2, EPB41L4A, EPSTI1, ERAP2, ERLIN1, ETV7, F3, FAM107A, FAS, FBP1, FBXO6, FCGR1A, FEM1C, FFAR2, FGL2, FLT3LG, FPR1, FPR2, FST, FZD5, G3BP2, GABBR1, GADD45B, GALNT6, GBP1, GBP2, GBP3, GBP4, GBP5, GCH1, GCNT1, GIMAP4, GIMAP5, GIMAP6, GK, GLRX, GLRX3, GLS, GLUL, GM2A, GOLM1, GPD2, GUCY1A1, HAPLN3, HCAR2, HCAR3, HERC6, HLA-C, HLA-DMA, HLA-DMB, HLA-DOA, HLA-DOB, HLA-DPA1, HLA-DPB1, HLA-DQA1, HLA-DQB1, HLA-DRA, HLA-DRB1, HLA-DRB3, HLA-E, HLA-F, HLA-G, HSD11B1, ICAM1, ID4, IDO1, IFI16, IFI27, IFI30, IFI35, IFI44, IFI44L, IFI6, IFIH1, IFIT1, IFIT2, IFIT3, IFIT5, IFITM1, IFITM2, IFITM3, IKBKE, IL10RA, IL12RB1, IL15, IL15RA, IL18BP, IL1B, IL1RN, IL32, IL6, IL7R, INHBA, INPP1, IRF1, IRF2, IRF7, IRF8, IRF9, ISG15, ISG20, ITGAL, ITGB7, ITK, JAK2, KARS1, KCTD14, KIAA0040, KLF10, KLF4, KYNU, LAMP3, LAP3, LCP2, LDLR, LGALS3BP, LGALS9, LGMN, LIMK2, LMNB1, LXN, LY6E, LY96, MAP3K7CL, MARCKSL1, MCL1, MCUB, MELK, MICB, MR1, MT1F, MT1G, MT1H, MT1X, MT2A, MTHFD2, MTTP, MUC1, MVP, MX1, MX2, MYD88, MYO1B, MYOF, N4BP2L1, NADK, NAMPT, NAPA, NBN, NDUFA9, NEMP1, NFIX, NME1, NMI, NOD2, NR6A1, NRP2, NT5E, NUB1, OAS1, OAS2, OAS3, OAZ3, OGFR, OPTN, OSMR, P2RX7, P2RY13, P2RY14, P2RY6, PAK1, PANX1, PARP11, PARP12, PARP3, PARP8, PARP9, PATJ, PCGF5, PCLO, PCYT1A, PDCD1LG2, PDGFA, PDGFRA, PDIA3, PFKP, PHF11, PHLDA2, PIM1, PLA1A, PLA2G4C, PLAAT4, PLAUR, PLEK, PLEK2, PLEKHO1, PLSCR1, PMAIP1, PML, POLR3D, PPA1, PRKAR2B, PROCR, PRPS2, PSAT1, PSMA2, PSMA3, PSMA4, PSMA5, PSMB10, PSMB8, PSMB9, PSME1, PSME2, PSTPIP2, PTGS2, PTPN1, PTPN2, PTPRO, RABGGTA, RALA, RALB, RBCK1, RCN1, RERE, RFTN1, RFX5, RGCC, RGS1, RGS3, RHBDF2, RHOBTB3, RIGI, RIPK2, RNF114, RNF19B, RNF213, RNF24, RSAD2, RTP4, SAMD4A, SAMHD1, SCML1, SCO2, SCPEP1, SCYL3, SDC3, SDHA, SECTM1, SELL, SEPTIN4, SERPINB9, SERPINE1, SERPING1, SFT2D2, SIK1, SLAMF1, SLAMF7, SLAMF8, SLC15A3, SLC1A5, SLC25A22, SLC25A28, SLC2A3, SLC2A6, SLC31A2, SLC37A1, SLC6A12, SLC7A1, SLC7A5, SMCO4, SNTB2, SNX10, SOCS1, SOCS3, SOD2, SP100, SP110, SP140, SP140L, SPTLC2, SQOR, SSPN, ST3GAL5, STAMBPL1, STAT1, STAT2, STAT3, STC1, STEAP4, STOM, STX11, TAP1, TAP2, TAPBP, TAPBPL, TBX21, TDRD7, TEAD4, TENT5A, TGM2, TIFA, TJP2, TLR2, TLR7, TLR8, TMEM109, TMEM140, TNF, TNFAIP2, TNFAIP3, TNFAIP6, TNFRSF1B, TNFSF10, TNFSF13B, TRAFD1, TREX1, TRIB1, TRIB2, TRIM14, TRIM21, TRIM22, TRIM31, TRIM38, TRIM5, TRIM69, TXN, UAP1, UBA7, UBE2L6, UBE2Z, USP15, USP18, USP6NL, VAMP5, VCAM1, VRK2, WARS1, WDR25, XAF1, XPNPEP1, XRN1, ZFP36, ZNFX1
